Paper: PMC9018830 (part 3 of 5)
Gene lists read by software from the paper's tables and supplementary files (Rummagene). Names were converted to human gene symbols, whatever the organism studied; row order is not kept.

Column: 41467_2022_29675_MOESM7_ESM.xlsx-CD90_EPCR-vsMPP_0_4_p_0_05-ens
Caption: EPCR+ cells and the immediate downstream CD90+EPCR- and MPP progeny fractions. This analysis revealed 5**4**  Supplementary Data 4
Genes (353): EPPK1 FAM171A1 CSF2RB APOBEC3G CYB561 POLR3E ANK1 TNFRSF10D TEX2 C1orf54 JAML LAMA5 SH3RF3 SLC40A1 MPP1 IL27RA TESPA1 PLXDC2 TYMS FOXM1 FRY PRMT3 CYSTM1 HDC GATA2 ZNF503 TOM1L1 PDE2A PRSS2 CPPED1 DTL HPSE PHTF1 GP9 EVI2B MFAP2 HLF PSTPIP2 CD36 L3MBTL4 BMP2K H4C16 UBE2C SEPTIN5 ARHGAP6 CMTM5 MAN2A2 WFS1 TNIK MGAT3 SPAG17 GMPR SPTBN2 CHAF1A EXOC3L2 RAB6B SHISA2 COL15A1 LSR LRRC25 IGF2R CENPU TPM1 CSF1 EMB BEX1 CELSR3 RBPMS CHD7 KCNK5 FADS2 CTNNBL1 MCM4 CD40LG RYR1 PREX2 TIMELESS PALD1 CPAP TSPAN7 LDLRAD3 JARID2 CDC6 PRSS21 SLC67A2 FXYD6 EMCN ITGA3 BTK PKIG GPC2 CPA3 LGR6 TFR2 MRC1 ALOX15B CRACD FGFR3 SLFN5 GRB10 ORC1 P2RX5 CLSPN GPRASP2 ABCC4 AVP TIMP3 MINPP1 CD74 XK H2AZ2 H3-7 STXBP6 MMP28 SPTB CCNA2 COL4A1 FREM1 RDH10 PRC1 PBXIP1 DLGAP2 PPP1R13B TSEN54 TMEM273 ARMC8 SREK1 SMARCD3 ZFPM2 PROS1 ADRA2A DHX35 CDK6 TRPC6 DNM3 FOXC2 GPAT3 CAMSAP2 FCMR BEX5 CAVIN2 RIPOR3 TFRC NLK MYC RBPMS2 SPTA1 DNAJC6 FAM178B KIFAP3 MECOM LEF1 KIF1C SLC24A3 CDT1 PTGS1 VAMP5 MPIG6B APBA2 PDGFB XIRP1 ELAVL4 CARD6 KRT18 STXBP5 MFSD2B KLF1 HLA-DOA HPGDS SACK1D SLC27A2 DNMT1 STARD10 H3C15 HOPX PCNA DHRS9 DLC1 CYB5R4 HLX LRRC4 MBOAT2 CXADR NECTIN1 SPATS2 GCH1 PLEK CENPP ST6GAL2 NT5DC2 SLC2A1 ANAPC4 KCNH2 H3C14 PCBD1 H6PD CD22 ACE CALHM2 CGNL1 ATP6V0A2 CLEC14A CNRIP1 CD200R1 ZNF467 PLXNC1 SLC8A1 XRCC2 ZBTB20 LAT GATA1 AQP1 UHRF1 ORAI3 CD84 STN1 GDF10 SELENOP GIMAP7 COL4A2 YARS1 SNX5 ITPRID2 ARHGEF5 PKMYT1 MPZL2 PXDC1 CD48 RNF130 LTB E2F1 SACK1G HLA-DPB1 STX3 COL2A1 NPDC1 GP1BA TMEM205 TONSL EPAS1 ITGB3 SORBS3 SPNS2 ZEB2 P2RY1 RRM2 FANCI MAPRE3 PIEZO2 IGF2 EVA1B TCEAL7 CDH2 AKAP19 PDLIM1 PSME4 GDF11 PBX1 ZNF555 RHAG CENPO ADGRB3 STON2 CALD1 HDAC6 LPAR6 IFITM3 PUM3 ABCC5 IFI27L2 H2BC26 PTGES3L-AARSD1 FBLN2 UBXN2A SLC10A5 CDC45 TMEM92 THY1 EIF2AK1 PRUNE2 GPR141 PITPNM2 KCNQ1 CNTNAP4 DDAH1 SETBP1 MFAP4 SH3TC1 GASK1B HABP4 CHRDL1 RYR3 PLTP SLC35F6 AQP10 DPEP1 OAS2 ZNF850 ZCCHC24 EVI2A DLL4 TNFRSF11A ALOX12 KEL HYAL3 SOX17 PATJ CDC42EP5 PTPRM COL14A1 FBLN5 ARL4C SFRP5 PF4 NUTM2D CCDC80 P2RY13 NCAPG2 ESYT1 RAB29 HBD TLR6 BRCA1 FBN1 OSBPL6 HLTF CD4 MYBL2 BIN1 SQOR CASP2 MYL4 PRKAR2B TMOD1 MICAL2 LTBP1 ITGA2B OSBPL3 APP TEX38 ROBO4 STAB1 GPBAR1 GUSB CD52 MED12L KCNQ5 EGLN1 PITPNM1 CLU DRC11 PROCR IL33R

Column: 41467_2022_29675_MOESM7_ESM.xlsx-CD90_EPCR-vsMPP_0_4_p_0_05-symbols
Caption: EPCR+ cells and the immediate downstream CD90+EPCR- and MPP progeny fractions. This analysis revealed 5**4**  Supplementary Data 4
Genes (353): CD84 EVI2B EIF2AK1 MECOM SH3RF3 PRSS21 CARD6 MICAL2 EPPK1 CALD1 DHFR PRKAR2B RAB29 SPAG17 SLC40A1 CD36 ALOX12 CXADR NT5DC2 MYC TLR6 H2BC26 MCM4 GDF11 PCNA E2F1 PKMYT1 TESPA1 CLU MAPRE3 CYB561 IGF2R SLC27A2 NECTIN1 STXBP6 RYR1 ALOX15B PRMT3 SOX17 PLEK ZFPM2 GPC2 CD74 SQOR AVP SHISA2 AQP10 ATP6V0A2 ESYT1 PROCR CYSTM1 SELENOP ADGRB3 MGAT3 SACK1D LTB FGFR3 XRCC2 IGF2 KIFAP3 GASK1B TNFRSF11A SLC35F6 STAB1 EMB EPAS1 GMPR H3-7 ITGA3 CHD7 ABCC5 CHRDL1 DNMT1 CCNA2 CRACD FBLN2 EXOC3L2 LSR RBPMS EGLN1 STXBP5 APBA2 SPTA1 FOXM1 HPGDS CPPED1 CALHM2 CAVIN2 NPDC1 GP9 EVA1B ADRA2A ELAVL4 NCAPG2 FADS2 ACE MRC1 DLL4 TFRC ORC1 KEL RBPMS2 SH3TC1 CD48 UBE2C GUSB SPTB TEX2 NLK H2AZ2 SPTBN2 TNIK THY1 GATA1 HLA-DPB1 PTGES3L-AARSD1 TSEN54 MPZL2 CDH2 ST6GAL2 PXDC1 SREK1 FOXC2 PKIG IFITM3 H3C15 SNX5 PALD1 ZNF555 SMARCD3 PPP1R13B ABCC4 TMEM92 MFAP2 SPATS2 GPR141 TOM1L1 PLTP PTPRM STN1 CD40LG UHRF1 LAT CDK6 PDLIM1 CSF1 HDAC6 HDC GPBAR1 FBN1 DNM3 OSBPL3 GCH1 WFS1 CPAP ZEB2 KRT18 LDLRAD3 HLA-DOA TONSL CCDC80 PUM3 SLC24A3 PIEZO2 ZNF503 JARID2 APOBEC3G CENPO DRC11 SEPTIN5 IL33R CENPU LRRC4 MMP28 TMEM205 IL27RA VAMP5 PDE2A MFSD2B ARHGAP6 RAB6B PCBD1 OSBPL6 TIMELESS PRUNE2 TCEAL7 HLF RRM2 ZBTB20 SLC2A1 STON2 AQP1 H3C14 GPAT3 COL4A2 TSPAN7 SLC67A2 KIF1C POLR3E SORBS3 MINPP1 GDF10 L3MBTL4 CNTNAP4 SFRP5 CTNNBL1 DPEP1 ZCCHC24 KCNH2 CD52 STARD10 FCMR EMCN GIMAP7 COL15A1 HPSE PREX2 GP1BA FAM171A1 ANAPC4 RYR3 FAM178B BRCA1 PHTF1 HBD DHX35 MPIG6B CPA3 HABP4 CSF2RB MYL4 P2RY13 HLTF XIRP1 DTL CYB5R4 P2RX5 HOPX KLF1 PF4 KCNQ5 PBX1 CLSPN CGNL1 RHAG TFR2 BEX1 ZNF467 ANK1 TRPC6 PITPNM2 SETBP1 TYMS CD200R1 ROBO4 PSME4 AKAP19 BEX5 CDT1 PRSS2 LGR6 HLX ORAI3 OAS2 CDC45 FXYD6 DDAH1 BIN1 PLXNC1 DLC1 SLFN5 P2RY1 RIPOR3 ARHGEF5 MAN2A2 HYAL3 KCNQ1 SLC8A1 XK CDC42EP5 FANCI TMEM273 ARL4C RDH10 TPM1 LPAR6 CENPP DNAJC6 PTGS1 BMP2K CHAF1A COL4A1 APP CMTM5 ITGA2B H6PD SACK1G ARMC8 EVI2A PRC1 C1orf54 PDGFB FREM1 COL14A1 SLC10A5 CDC6 MFAP4 IFI27L2 JAML ITPRID2 CNRIP1 COL2A1 YARS1 TEX38 GPRASP2 GRB10 BTK RNF130 ITGB3 STX3 DLGAP2 PSTPIP2 UBXN2A FBLN5 CAMSAP2 MPP1 MBOAT2 DHRS9 CASP2 TIMP3 KCNK5 NUTM2D LAMA5 PBXIP1 TMOD1 TNFRSF10D LRRC25 CLEC14A CELSR3 LTBP1 FRY GATA2 CD4 ZNF850 LEF1 CD22 SPNS2 MED12L PROS1 PATJ PLXDC2 MYBL2 PITPNM1

Column: 41467_2022_29675_MOESM7_ESM.xlsx-EPCR_vsMPP_0_4_p_0_05-ens
Caption: EPCR+ cells and the immediate downstream CD90+EPCR- and MPP progeny fractions. This analysis revealed 5**4**  Supplementary Data 4
Genes (1868): RAB6B ZNF641 KBTBD8 EHBP1L1 HOXA5 LST1 NDUFAB1 MIDN BAG3 ARHGEF11 VWA7 SLC43A2 CUX2 ZNF724 ZNF521 UNC5B CLIC2 KSR1 CNRIP1 RBM47 E2F8 KCTD3 GDF7 WDFY3 CISD2 CENPV FDPS CRPPA LILRB4 TNFRSF10C ANXA2 SNRNP40 H3C14 MAP3K6 RUNX3 PEAK1 ZNF483 FCER1A CCDC85B MYL4 BAG5 NCF2 CD68 QTMAN SPATS2L ARMCX4 CTNNBL1 PKMYT1 ARHGEF40 RXRA PPP1CB IFITM10 ITGA4 ARPC5L PIK3CG KYNU LRRK1 RILPL2 ID3 HK3 SELENOI TIAM2 NMNAT3 COL9A3 LDB2 SWAP70 TMEM254 SGPP1 AMOTL2 IGFBP7 SH2D3C BEST1 ZNF469 GPR183 HOMER1 ME2 PANX2 MOB3A MRTO4 SOX4 MPO TGFB1I1 IQGAP2 TTC4 ARHGAP11A ZNF165 CENPU KCNMB1 GMPR CDKN1C UBE2QL1 ACOT11 CIMAP1B CRACD CD1D CIDEB NASP PTGES CREM PRMT5 PLAC1 PNMA8C PCYT1B DUSP5 DGKE PCNX2 GPAT3 KCTD12 ABCB10 PNP PTPRJ TAS1R1 LDLRAP1 TLR4 GNPDA1 SEL1L3 TTC9 RTL8B TUBB4B CNTNAP4 FKBP1A TACR1 CFD PSTPIP1 QRSL1 ANKRD27 PLEKHO2 MRPL35 MMP28 PHOSPHO1 TNFRSF25 IMPA1 KIF15 LYZ SOCS2 KCNH2 ANKRD13B LYSMD2 LYST LILRB2 CRYL1 IFI44L AREG ZAP70 IL6R MSRB3 LAX1 PTTG1 LRRK2 DOC2B IDS NFIB REC8 TRAK2 PRDM16 CCT5 ITPRIP MED22 KAZALD1 ATP6V0C XK SULF2 COQ8A MYO1D GPRIN3 G0S2 DCAF13 SLFN5 CTSH IL33R SECTM1 CIMAP3 BLM PLK1 ACTL6A TNFRSF1B MMRN1 MYBL2 PPCDC CKAP4 BCL2A1 CREB3L4 ZDHHC18 CYBB GMCL1 DOCK3 BEGAIN AKNA DPEP1 LRRC25 HPGDS CEP97 PEAR1 STAB1 RARG HLA-DOA FAM13B GABARAPL1 TFEB PPP1R27 FBN2 WWTR1 ZNF550 PDE4A MMS22L SLC5A3 CLSPN SLC4A3 CELSR1 NREP PDE4B NLRP1 PHLDB1 PRR5 MCM7 ACOX2 SLCO5A1 ALOX5 CD248 PRUNE2 BACE2 SLC5A5 CAPN2 KNDC1 TRIB1 KIAA0513 CCDC80 AMZ2 PREX2 BCL3 SORBS2 APBA2 KCNQ2 ARHGAP31 WDR76 LY6G6C ADGRA3 CNTNAP1 GADD45A EMB ATP5MJ SLC10A5 PHACTR1 ABCA13 CXADR FAM131B LEF1 CEACAM21 AKAP12 SEPTIN5 CRTAP CCL3 TICAM1 EGF ORAI2 MAFF THNSL2 TSHZ3 C3orf70 IQSEC2 ARHGEF35 AURKB NR3C2 ARMH1 QPRT DMD UBE2C ARL4A TTC34 NUCB2 CD74 FCGR1A STX1A ZNF737 XRCC2 RNF122 NALF2 DEPTOR PGAP4 FAM20C MFAP2 LILRA1 LHFPL6 HLF SPA17 ARHGAP32 MCM4 CLMN CASP1 SYNGR1 FKBP9 CAVIN2 PRMT2IP TLCD3A KDM8 CDT1 NUDT1 EPHA1 JDP2 PIK3C2B STX3 NLK PHTF1 PCNA S100A8 SLC35E1 COL14A1 ALOX15B PRKCE EXOC5 SAAL1 EPS15L1 RYR1 MLKL FOXL1 CTSD NAA38 SLC39A4 MICAL2 RNF39 CDK4 FABP5 VAMP5 RTKN GIMAP7 SLC40A1 IGF2R LY75 ANK3 AOC1 DENND1B DHRS11 ARL4C CYTIP ITGA9 PLEKHG5 RRM2 ANKRD50 ARHGAP24 FCGR3A UPF2 MARS2 POLR2B TADA2A HACD1 NHSL1 ADAP1 GABBR1 C5AR1 TMEM8B ETV1 RFC5 HNMT HS3ST3B1 WDR37 NRBP2 FHL2 C1orf54 TAL1 AMOTL1 MTSS1 ZSCAN2 CCNJL P2RX5 FH SNRPD1 RAB3B SFRP5 ID2 SPAG1 PLK3 RHOF TTK KLHDC7B MARCKSL1 TBKBP1 CHSY1 CFH BCL2L1 SPATC1L LIMK1 LILRA5 SRGN MRC1 KLHL13 PGM2L1 ETV5 NT5DC2 ZBTB20 GPR132 CTSS SH3BP1 LMNB1 UHRF1 ODAD3 SLITRK4 CARD10 TCIRG1 VAMP2 EHD2 ZNF683 CASP3 CAMSAP2 MCC ATP6V0A2 SLC25A23 ZNF91 MTURN SLC31A1 KIAA1958 ADA2 VANGL1 IL27RA TIMP2 LRP1 SLC35F6 INO80C SLC35A2 ANKRD42 MAP1S LPAR5 TONSL CDC25B AP4M1 CD22 CHST15 HPCAL4 TK2 HOXB3 TIMP3 CYP1A1 TLE1 HLA-DQB1 GNL3 SH3BGRL3 UNC13B MED26 STUM CD53 ITGAM TNXB CC2D2A DMPK ANO9 S100A9 SERTAD1 ECHDC3 CES4A TOPBP1 SYT5 SEMA6B E2F1 CCT2 KIF18B CRACR2A CYB561 C9orf40 HELLS SERPING1 AK4 TACC1 SASH1 PPP1R9B UCHL3 CNKSR3 ARPIN GATA1 CHAF1B IL10RA AIRE SEMA7A IQGAP3 CPT1A TESC MPEG1 GPATCH11 SLC8A1 CDC25A ZWINT BMP2K H2AZ1 SPTBN2 GAL3ST4 BICDL1 DSC2 RPL6 PRIM1 VSIR ZFPM2 RAP1GAP2 EZH2 PCBD1 TOP2B RASSF2 TCN2 SLC18A2 ACAD8 LRWD1 HLA-DRA DCSTAMP PROCR FZD5 GLI2 MCM6 ABRAXAS1 IRF7 PSMA6 KCTD7 RAB29 CCNB1IP1 NPTXR CSF1 STN1 DDX10 SPN ABI3BP CA8 TRPC6 EREG STMP1 MANSC1 F11R AHRR PRDM1 PLD4 C12orf76 HS2ST1 HSPA8 FRRS1 ACP5 TBC1D3C CYP2S1 PHKB UNG SLC17A5 ZNF503 SPIB PRKD2 BAZ1A MB21D2 TSPAN7 ITGB2 SNED1 CASP10 RGS19 IRF4 SIVA1 TGIF1 BRIP1 CCN3 ZNF184 EVI2B AP2A2 UBTD1 LMNA RTL5 VCAN RAD17 NOD2 CORO2A FIRRM LONRF1 FGFR3 POLR3E CDCA2 AMPD2 IL13RA1 SH3TC1 VEGFA HLA-F OSM GINS2 CDH2 CISH ST3GAL5 RNH1 NCMAP ITGA6 ZNF608 ZNF711 NEURL1B ZNF704 OAS2 PLVAP APOBEC3A RAMP2 ZNF628 CARD16 CPAP RIPOR3 ADGRB3 UNC93B1 H6PD PPP2R2B GGCT PNMA8A HBD HDAC2 MVP GLG1 NOL8 CIART CLEC7A CCNB2 MGME1 AVP CPT1C CATIP FECH ACSL4 FARSB PLAUR PRKAR2B MX2 TMEM163 ZNF331 PM20D2 GDF11 WASF1 CCDC149 ZNF804A F3 MAP3K20 TMEM121B STIL CTSB SCPEP1 RHPN1 CFAP92 DEPDC1B STXBP5 CDC42EP5 NAALAD2 ROBO4 ZNF423 MAN1C1 TLCD2 RPS6KA2 CRYBG1 NFE2 ISYNA1 RHAG SUCLG2 MAPK10 CYTH3 ECSIT SELENOK PRDX2 CD300LF MYL9 JAG1 SOX18 CR1 RECQL4 SCD DOCK7 MRPL30 ZC3H12A PUM3 DENND1C MPP1 KCNMB4 GPN1 SHMT2 SPRY1 TSEN54 CFAP210 DUT TFR2 FOXN2 PRKX RAP1B ZFP36L2 IL18R1 DNAJC9 RHBDF2 FREM1 NET1 TTC28 LAT NKAPD1 NCAPG2 PLCH2 SHTN1 SLC39A3 SPNS2 ICOSLG TFPI MCM10 ATAD2 GPC2 ASPHD2 B4GALT2 GSN H2AZ2 MCAT MYCN PURA MTERF1 FAM174B APP LILRA2 NLRP12 DOK2 BEX5 LHFPL2 NOP58 SMARCAD1 RCC1 HAUS1 HLA-DQB2 TOM1L1 ERCC8 NT5C AGO1 CRISPLD2 MFAP4 CPED1 TRPV1 TAF1D ZNF625 ADGRA2 SCIMP B3GNT3 PBXIP1 PPFIBP2 RPS6KA4 RAD51 OSBPL3 COL4A1 BRF2 THBD TMEM132A SLC2A3 SPP1 SMIM14 RHBDF1 MAP3K3 TMTC4 CDH24 RNF166 ZNF850 SLC4A7 SAMD11 DYRK3 FARP1 PDE10A CHMP1B ENPP2 EIF2S1 NOG TREX1 ZEB2 PKIG NAMPT MPZL3 WT1 TCOF1 ZNF202 LCN10 F2R ETS2 SYN1 ATAD2B RYR3 GRIN2D CAST AP5B1 CD48 HRH2 SOX8 PDXK CD300LB PBX1 FBP1 CIC MDH1 KLHL3 TNFRSF4 FGFR1 H2BC26 MAP2K1 ANXA5 RAI14 SAT1 SEZ6L2 PATJ NAA16 MYO1C FAM241B STMN1 SLC1A3 SELENOP HES1 KIAA1586 HS3ST1 GPR171 CYBA SLC7A7 CLCN1 STX11 SPHK1 GLE1 STYK1 EGLN3 OR2C3 KCNQ1 PGAP1 FADS1 STXBP6 CAVIN1 GUSB MYO1E MED12L GIMAP1 STT3B MAOA NUSAP1 PAG1 EPPK1 ACE PDE3A GIMAP4 SLC10A3 PTRHD1 SEMA3C SLF1 MAPK7 BCAM CRYBG3 C19orf38 CRIM1 TAMALIN THEMIS2 CLCF1 UTP14A NINJ1 ITGA2B ARAP3 DEDD2 PLXNB1 MBOAT1 TJP1 DCAF12L1 BEX1 MAP7D3 PELI1 SYNGR2 FASTKD1 INTS6L YARS1 HAUS6 TNFRSF11A CLEC14A PPP1R3B AMZ1 FOXO1 TMEM229B ALG5 SLC7A8 FLT1 ENDOV ABR PUS7 MAP3K8 SPNS1 IRAG1 SGSH EMCN ARHGAP42 BOLA2B GASK1B TMEM273 NSUN7 EOLA1 PPP1R11 CD79B FAM178B HLA-DMB TMOD1 KCNC4 FRY MGAT3 CTSZ MOAP1 YPEL5 FPR1 MTCH1 RBKS MOB1B NPDC1 HBEGF GALNT1 TTF1 KLF10 RHOD RFC2 PRKAA1 IFI27L2 XTBD1 EXOSC8 BMF PDLIM1 TTC7A CHML DDN BAMBI PIM3 FAM204A ZNF66 SLC67A2 MAFB LOXL1 BIRC5 IL1RN SIGLEC14 NCKAP1 LMTK2 RAB33A LITAF POU2F2 EIF2AK1 S100A6 GRN LSM7 SPRED2 SCN4A PRKCB H3C8 SRGAP1 PLEK EMP2 PDZD8 ZGRF1 CLEC4A JAKMIP2 ZDHHC23 STAM CBX6 QSOX2 EPSTI1 DUSP6 ARID5B MPZL2 EEPD1 GRIK5 N4BP3 PPM1L AHNAK2 GATA2 SH2B2 IGFBP4 PFAS DOLPP1 NR6A1 ST8SIA1 UNC13C ZBTB41 SIPA1L2 VLDLR HMOX1 TNFRSF10A SHISA2 SLCO2A1 EPHB4 HLA-DMA BRME1 NEK11 ZNF195 SHANK3 PITPNM1 SCN1B EFEMP1 HR MATK XIRP2 PDE2A CORO1A LILRB1 ANKRD13D MRPL37 MCF2L ALOX12 B9D1 FOLH1 SORD HSD17B14 CYSLTR1 SORT1 TREML2 BMP6 CCNG1 LY86 ARHGAP29 NECTIN1 PTK6 PIK3R3 ZCCHC24 LIMCH1 KIF11 RHOBTB2 ZNF675 PHACTR4 P2RY13 TRIM73 ME1 PTGER3 SLC15A3 TBC1D2 XIRP1 ANGPT1 GNPAT LIF CDKN1A ELMO1 SPATS2 PER2 MEX3B HLA-DPB1 CSF3R AIRIM RNF130 FOSL2 NFAM1 CYP26B1 EPB41L3 RASSF4 TTLL7 NTNG2 NOL11 DTX1 SAMD12 IDI1 MTARC2 ZNF532 SETBP1 BCL11B ERC2 SLC35B4 TPM1 CHAF1A LGALS12 PECAM1 HOXB6 TIPRL CDH1 SPARC NTSR1 VIPR1 CD4 LMTK1 MROH7 FN1 ZNF672 PXDC1 FCMR CSTF2 KEL CD40LG NIPAL4 CPA3 BMERB1 PFKFB4 PLGRKT DHX35 PTPRD LAG3 B3GNT9 SYNE3 CMTM2 SGMS2 NR1H2 NEIL3 TEX2 NUP205 TNFAIP8 CD101 ARFGEF3 BIN1 COL1A1 RTN4RL1 GRB10 UTP3 CYBRD1 SH3RF3 LRRC4C STRIP2 MYB PLD2 DSCAML1 NOP56 EID3 ESYT1 SNRPE N4BP2 BCL9L MEFV EML1 ACVRL1 LTBP1 HENMT1 ZSWIM5 CYSTM1 KRT8 SLC12A6 EHD4 CD33 HOPX H4C16 DHRS9 PER3 GP1BB CRK NHERF2 SLC16A11 DYNLT4 COX5A PARP8 FAM117A CLCN3 MFAP3L FLT4 OSBPL6 HDAC9 HOOK1 GDF10 ABCB11 RELT ARHGAP6 RASSF6 WFS1 PTPRM CEACAM4 DUSP22 PRSS2 RNF213 TREM1 KCNJ12 PALD1 DOP1B ABCC5 JADE3 CPSF3 NKAIN2 MBOAT2 SIRPA CASP2 PLTP OAS3 ICAM5 MBTD1 MFSD2B SPSB3 C21orf58 TOE1 ASAP3 PAICS MTIF2 SMC2 RWDD2A SCML1 SLC11A1 GMPS ARHGEF3 ATAD5 ASH2L NMT2 AGAP3 ESF1 MACIR SGF29 SUV39H2 STT3A NFIC LGMN ASPM H3C7 ANXA3 ICAM1 ZNF318 PRXL2B TIMELESS SMAD9 FLVCR2 PRTG ITGAX CNTNAP2 EVA1C ZCCHC14 PRKACB PXN SDK2 LRRC40 RYBP ZNF185 POMGNT2 PTGIR MILR1 DKC1 CCND1 COL24A1 TRAF3IP2 RNF144B IRF2BPL SQOR BOP1 ZNF555 ADAP2 FOXP4 FGD4 FCN1 AGPAT5 CARD11 FAM47E KIF1C SLC10A7 ERMAP H3-7 VCL CEBPD CCDC184 KLF5 IER3 GAA ZNF467 CIMAP1C GJA4 CA2 MS4A7 OAF KIT FXN NHSL2 ARHGEF5 LGALS3BP NECAB1 CEP152 KLF1 LTBP4 BANK1 SEC14L1 CKB PIH1D1 DNA2 JPT1 SLC41A2 ANAPC4 L3MBTL4 JAM3 SCAP PRKG1 NUP155 ARAP2 ABCA1 TIMM13 ADRA2A NYNRIN IGSF9B DYNLT5 ST6GAL2 ABCC4 CCL3L3 SLC16A6 HLA-DPA1 HAUS3 CENPF TMEM92 GRAMD1C ECHDC2 FNIP2 CHCHD10 PLPPR2 MSTO1 GDPD1 MINPP1 USP6 PSME4 NBEAL2 SYT15 CDK6 CYP1B1 ZCCHC18 IFI30 ITGA3 RAB11FIP5 KIF16B CAT SPOCK2 CFI SORBS3 FAXDC2 PLXNA1 ORC1 POGLUT2 SDC2 TPX2 B4GALNT4 CDH7 SLC16A7 KCNQ5 GUCY1A1 NPR2 GCH1 PIEZO2 WDR41 TNFRSF10D CDA MEX3A GPRASP2 C1QBP SMARCD3 CXCL16 EPB41L1 FBLN5 ADM DLC1 GPR141 MCEMP1 TIMCC HOXA3 ARID3B ZFHX3 GTF3C3 MTBP CDC42EP3 SRSF12 DUSP2 PCBP4 PER1 GPC5 POLA2 JAML FXYD2 BTK FAM171A1 GNS ZRANB3 OASL FGL2 LDLR CTXN1 DENND2D PRSS21 EMID1 SELENOM PCTP EXOC6 MCM5 GALE IFT70A CHMP4B ALS2CL HLX LYNX1 LMO7 GATA3 MAP9 RASAL2 HLTF SLA2 SNRK IGLL1 SRRM3 H4C9 EFCC1 B3GNT7 A1BG MMP25 POLR2G GADD45G CRYM EPHX2 CD300E CDC6 CHEK1 CPPED1 MYOF TIA1 KIAA0930 RARRES2 LTB HYAL3 RIMS1 PLP2 GP1BA MTUS1 TMEM71 CCNA2 EMILIN2 OTUD1 DNAH10 LYPLA1 TRH KYAT3 NOTCH4 CFP CDH4 SNX5 KCNAB2 RNF125 CCDC6 PTGES3L-AARSD1 FUT6 ZBTB7A RUFY4 BGN FZD7 GNG11 MRPL41 BTBD19 AP1B1 PIK3IP1 MALT1 LANCL3 MXRA7 TESPA1 DLGAP2 RIPOR1 COL9A2 ACKR3 RRAS CELSR3 ELOVL5 SLC27A2 ARHGAP27 TLR6 NCAPG TGM2 GAS6 SERPINB1 ZNF554 PDE8B PCLAF EDARADD MTFR1 C1QTNF1 AMHR2 MET RAB20 SETD7 CCR1 AFAP1L2 PLEKHG1 KCNK5 FBN1 FGD2 CEBPB TOB1 CD300A TBC1D9 PIK3R5 NUDCD2 MRPS2 BRI3 H3C15 PID1 SLC38A5 PFKFB3 PELI2 SRXN1 PLSCR1 CD38 SLC44A1 THBS1 PPP1R13B INHBB SEZ6L RARA DMKN PDGFRB MYC LDLRAD3 CDC45 RASSF8 LAMA5 F5 PLB1 GRK6 MYORG PRR11 SNAPC3 NR4A2 CDC42BPB RDH10 ABLIM1 KIAA1671 SAXO6 C1QL3 PPA1 PGS1 MKI67 ADGRG1 PRKCD ID1 MLLT11 SCT GPA33 BCL2L11 SMIM24 GUCY1B1 SYNJ2 NAV1 CDCP1 MCM3 DMWD PLEKHA8 TYROBP FOXB1 FCAR ZNF738 DCTPP1 PSAP PPP1R9A PI4K2A ITPRID2 HLA-DRB1 SLC39A8 WRN CD52 ASGR2 SPTA1 MDGA2 SLC2A1 NNT LPCAT3 NME8 S100A12 DUSP3 SERTAD3 HCK UBE2F FLNB MECOM GJC2 CENPM ARHGEF9 MTHFD1 ARMCX3 SNX14 THY1 DUSP10 NXNL2 CSF1R CYRIA CEACAM1 TNFSF8 FGR PDGFA MGP CERS6 SRD5A3 MAML2 CLDN14 CIITA MCTS1 CDC50B LGR6 TUBA4A COL5A1 PLXDC2 MAN2A2 SH3BP5 CYB5R4 RBPMS COPS5 UPP1 CBX7 P2RY2 HYCC1 ARRDC2 ARL15 CLCN4 RBL1 CAMTA2 SYNGAP1 STK39 LYAR KCNJ2 KIF20A S100A11 DNAJB9 DUSP4 KNTC1 TNFRSF12A CLUH CWC27 FOXC2 CD93 ACP3 GALR2 CCS PLCL1 SPAG17 GRINA ABRACL CD244 MTMR11 FAM89A ZNF77 WDHD1 PCSK5 NR4A3 GPAM C3orf80 RABGGTB STARD13 SH3BP2 HABP4 GLIPR2 SCGB3A1 LRRC75A FANCI FZD8 DRC11 ARID5A GFM2 IFITM3 PCBP3 SERPINA1 STRADB CRY2 ETV3 LDHB B3GNT2 NIPSNAP3B RUVBL1 CCDC28B BRCA1 TBC1D31 NSD2 GPRC5C RGS16 CCN2 SEMA3F ADAMTSL4 ECE1 NPAS3 NR3C1 COL6A2 USP45 ZNF100 CGNL1 RAP2B CD83 P2RY1 FXYD6 NKIRAS1 NDEL1 OSBP2 DDAH1 WEE1 LAT2 HDC PARP3 PACC1 TCP1 RGS11 CAMKK1 FURIN CUEDC1 NUAK2 INPP1 TTC21B ZNF527 ZXDB SAMD13 LMTK3 SRPRB IQSEC1 LONRF3 NCF1 CASP6 SIRPB2 ZNF57 GNA13 LSP1 SPPL2B TYMS FADS2 SLAIN1 PRXL2C SLC5A10 ANKRD23 TGFBI CACNB4 FOSL1 CHRAC1 ANK1 SURF6 KNL1 CST3 ZFP36 IL21R STIM2 ZNF69 TUFM AKAP19 ELAVL4 TYMP TEF LRRC32 LUC7L3 DAB2IP ITPRIPL2 ADSL TAF5 DYNC2I2 HSH2D MAFK RPS7 PSTPIP2 ELL TCF7L2 SIRPB1 FOXJ2 CSRNP1 IFFO2 STAT5B ELMO2 FAM171A2 TMC6 DOK4 EBF4 MAPRE3 PCLO ATP2C1 UBXN11 SESN3 PADI2 LRP10 TGFBR3 HDAC8 F2RL3 MCM2 CLU CSTA GFI1B HDHD2 NFATC4 NACC2 CYP27A1 DIRAS1 PTPRN2 LRG1 FGD5 HELZ2 MOB3C RAB27B KCTD11 ZNF385D TRIM22 CD164 PTPN14 LGALS3 RIN1 GABRA3 HMGA1 RAB31 MAST3 SCN3A KIFAP3 CCDC68 SLC25A20 LGR5 PLD3 NEIL1 SEMA4A NUTM2D PMM2 LRRC8B H4C14 SBNO2 SMC4 LRP3 KIAA1217 SGK1 TSPYL5 EIF2B5 SHB CAMK2D HAPLN3 FCGRT HLA-DQA1 LURAP1 NT5M MRPL46 LSR TNFAIP2 TCF3 MN1 DNAJB5 SH2B3 ARHGEF6 CHRDL1 SEPTIN9 C2orf66 HADH DAAM1 ALPK3 CD86 C1orf122 VENTX SAMHD1 MRPL3 POLQ HRNR DBNDD1 AXL DTL HMGA2 DLL4 ADAM28 RERG CKS2 CDKN2C RNF24 MX1 TNFSF12 CD200R1 CRIP2 WNT8A SPTB CCNY COLQ NPM2 PCCB HLA-DQA2 DNM1L ERLN SSTR1 GNA12 SACK1G TBC1D30 TRIM8 NIBAN2 JUNB DNAJC6 ULK2 HEATR5B C1orf115 TNNI2 PLA2R1 PDE1C SLC26A11 IRAK2 ABI3 CEP170B PFN2 CD69 TMEM107 SPEG ENTPD7 SULF1 KRT18 ROR2 RGS9 STARD4 JAM2 SLC16A2 TNIK CPNE2 PLEC FOXM1 RRM1 UBXN2A FSTL1 TIE1 GFI1

Column: 41467_2022_29675_MOESM7_ESM.xlsx-EPCR_vsMPP_0_4_p_0_05-symbols
Caption: EPCR+ cells and the immediate downstream CD90+EPCR- and MPP progeny fractions. This analysis revealed 5**4**  Supplementary Data 4
Genes (1869): TUFM ZNF184 KIT SPRY1 S100A11 RERG SAMD11 TACC1 PTPRN2 SLCO5A1 DNAH10 C1orf115 XTBD1 CEACAM1 B9D1 LILRA1 TEF TAMALIN MB21D2 CYB5R4 MICAL2 CSTF2 LGALS12 MAPK7 BCL9L ICAM5 LRRC32 ZNF711 ENDOV ZNF555 VAMP2 ARMCX4 NECAB1 EMILIN2 GRK6 SHISA2 ZNF195 ARHGAP11A PHOSPHO1 WDR41 PER3 BLM AMOTL1 ACP5 STRADB CFAP210 GRN PRKCE FARSB SGMS2 ETV1 FCGR3A CHEK1 ADAM28 TAS1R1 PDGFA GINS2 MAP7D3 COL6A2 LMNA DSC2 DNAJC6 SERTAD3 STARD13 GPRC5C LILRB4 LIF PTTG1 HSD17B14 TOM1L1 ANXA3 ITPRIP CDK6 MX1 ELMO2 ACP3 CD83 RYBP NBEAL2 FBN1 MECOM SPA17 S100A9 BAZ1A LONRF1 SOX18 RYR1 CMTM2 CELSR3 AIRE ERLN MPEG1 RAD51 ABR F5 TTC4 DYNC2I2 MMS22L CWC27 SPSB3 AURKB NR6A1 ALOX15B DAAM1 HDAC8 CHRDL1 ALPK3 ZNF57 ZNF202 ANKRD13B CPSF3 SOX4 DCAF13 KCNQ2 SAMD13 ZNF91 CDC6 LAT PUM3 ACSL4 SLC2A3 ZNF483 GPN1 HEATR5B RAB20 H3C15 TTC21B TCOF1 CDH2 RIMS1 STAT5B DUSP2 PIK3C2B FCAR PLXNA1 ELAVL4 EEPD1 TNFRSF10A STXBP6 PMM2 CARD11 S100A12 PTGES3L-AARSD1 HLX NIPAL4 UTP3 PTGES SGK1 CDC50B PDE10A C5AR1 SMARCAD1 SLC1A3 SCN3A JAML CYSTM1 DUSP5 FBN2 ID2 ASAP3 PLA2R1 CHMP4B ZNF66 SLC39A4 LANCL3 LMNB1 RNF130 MYC UPF2 SLC31A1 NOD2 SAT1 ABCA13 ANK1 SEPTIN5 ADM PFKFB4 TAL1 MBOAT1 LST1 JAKMIP2 DOCK3 SH3RF3 KCTD11 CD48 MTERF1 FCGR1A FZD7 CCDC6 PRXL2C ZNF608 POLR3E LRRC40 SWAP70 CNKSR3 TTC9 DEPDC1B ACAD8 CDC42EP5 CRACD RHOF LDLRAD3 KLHDC7B RNF39 CD101 ETS2 DMWD RRAS FPR1 NUP155 NUDCD2 PCNA CDC42BPB ADAMTSL4 CAMKK1 PDE4B PXN DNAJB9 ME2 KLF5 RGS16 PRTG LDHB FAM47E SPHK1 HLA-DRB1 SLC15A3 E2F8 PBX1 AP2A2 UBE2QL1 RTL8B B3GNT2 CSF1 AMZ1 CAMK2D TK2 STYK1 BCL3 SCIMP DHX35 DEPTOR TMTC4 NT5C GNPAT HSPA8 CEP97 HLA-F LOXL1 PLD2 PTPRJ CBX6 SEMA4A AMPD2 PSMA6 RBL1 CCDC80 JAG1 SELENOM HBEGF HOXA3 FGR LHFPL2 LMTK3 CCDC28B EMID1 ARHGEF11 MEFV PM20D2 EPHA1 SLC39A3 PCBP4 CDCP1 SELENOI HOXA5 ZNF521 ZNF683 PHLDB1 WWTR1 SHTN1 MVP ZWINT DENND1C CSTA VIPR1 DHRS11 DOK2 SLC35E1 CEP152 ADAP2 AOC1 FUT6 LY6G6C ALG5 RBKS ZNF675 ADGRA3 SACK1G SAXO6 NFIB KCNK5 NCMAP RHAG GRIN2D MAFK HR MLKL KAZALD1 MTUS1 ZNF628 GFM2 SERPINA1 MXRA7 RNF122 PIK3CG PDZD8 FAM178B B3GNT9 TOPBP1 PLD3 VCAN PNMA8C TADA2A PELI2 CD69 RARG ZXDB IFFO2 CCDC184 ZNF550 BRI3 TGIF1 NLRP12 STXBP5 PIH1D1 CCR1 CGNL1 GATA1 TIMCC ADGRA2 ACVRL1 SQOR SRD5A3 PPP1R3B SORT1 KIAA1958 SPARC SLC7A8 MCEMP1 TGFB1I1 KDM8 CLCN1 PALD1 EFCC1 HLA-DMB MAPK10 CLEC4A NIPSNAP3B MYO1D RWDD2A ITGA2B MCM3 NEIL3 RAB33A CD4 UBTD1 CDT1 CYP1A1 MCM5 SLC38A5 RPS6KA4 RGS19 ZNF69 ZNF331 BRIP1 IL33R MTSS1 ARHGAP6 IDS INPP1 ZNF503 ABCB11 MAP9 AK4 ZNF77 KEL HLA-DPB1 ODAD3 H3-7 RNH1 FCN1 FOXP4 MAML2 TBKBP1 CRY2 HNMT EPPK1 LGMN SETD7 HRNR C1orf54 ZCCHC14 CLIC2 PCTP BCL2L1 SPATS2L RBPMS RAMP2 CD300E ETV5 ZBTB20 UTP14A SMIM14 MAOA LEF1 SAMHD1 EVA1C FAM241B ARHGEF6 SLC11A1 SH3BP5 HS2ST1 SH2B2 MX2 NIBAN2 IRF4 TACR1 ITGB2 ZFPM2 MATK CD38 SLF1 PLEK MYBL2 NFIC CCNA2 TSPAN7 H2AZ2 RARRES2 CD40LG VAMP5 EIF2B5 PRMT2IP DOCK7 BEX5 FANCI VLDLR GDF11 GALR2 TSEN54 SULF2 MOB3A ACKR3 STARD4 HS3ST3B1 CKS2 ID1 PPP1R11 C1QL3 SLC43A2 NTSR1 HLA-DQB1 ZCCHC24 TNNI2 TREM1 NPM2 GFI1B XIRP1 SLC16A2 RAP1GAP2 TSHZ3 DPEP1 AKAP19 HLA-DPA1 CCNB2 SAMD12 GNS PDE2A SRXN1 MOAP1 SPP1 AKNA CACNB4 BOLA2 DOP1B FIRRM BCL2A1 RRM2 DYNLT4 GATA3 WFS1 AHNAK2 TFPI SGSH DCTPP1 EGF LILRB2 WDR37 TRIM73 COLQ LILRA2 NCAPG2 SPOCK2 HDAC2 DMPK SORD SCN1B FKBP9 RPL6 PLK3 NSD2 CPED1 SCD CDKN1A SLC41A2 CD300A TIAM2 ARHGAP32 SEC14L1 HLA-DQB2 RGS11 DOK4 COPS5 POMGNT2 TRIM22 ARMCX3 FAM171A2 KIF18B SLC39A8 SH3BP2 DCAF12L1 CIC MRPL41 FLT4 PSME4 N4BP3 HOMER1 CAVIN1 MYCN BRF2 MGP MANSC1 SH3TC1 C9orf40 HOXB6 IER3 TAF5 EZH2 ADA2 PRUNE2 BICDL1 L3MBTL4 CHMP1B IGFBP7 LMO7 TNXB PSTPIP2 ESYT1 IL18R1 CNTNAP1 MDH1 LIMCH1 LILRA5 HMGA1 CHST15 ADSL DCSTAMP CFI AKAP12 CLCN3 MGME1 GUCY1B1 FGD5 FREM1 KLHL3 ECSIT BRCA1 STAB1 CDH1 CCT2 CYP26B1 RFC5 H4C14 ARL15 SPAG17 FLT1 NALF2 PCNX2 XK ZFHX3 IRF2BPL BAG5 STRIP2 FZD5 GJA4 CAST AGPAT5 CARD10 KYNU PI4K2A BMP6 LRP1 OSBPL6 ABCB10 RIPOR1 TESPA1 ANKRD23 SYNGR2 PHACTR1 MPZL3 SHMT2 LYNX1 NDEL1 SELENOP RAB31 FH SEMA3C CYP2S1 SLC67A2 FCER1A PPP2R2B SPIB LGALS3BP PIK3R5 HMGA2 SLC8A1 ZNF527 GAA ST6GAL2 GMPR ITPRIPL2 FOLH1 MCM4 BACE2 RPS7 ADRA2A COL1A1 CIMAP1B GGCT NME8 TLE1 TRPV1 KBTBD8 CRISPLD2 SPRED2 TFR2 C2orf66 PATJ UBE2F SPPL2B CKAP4 LURAP1 FBP1 FRRS1 BRME1 CTSH TONSL AXL PER2 CTAGE8 LRP10 PRXL2B AREG IL27RA TLCD3A ANKRD27 PCBD1 USP45 IFI30 CAPN2 FGD4 LHFPL6 ARHGEF40 ZBTB7A GLIPR2 NMNAT3 NKIRAS1 SH3BP1 SLC40A1 AIRIM MEX3B ARHGEF9 KIF15 UNC93B1 MFAP2 NUP205 FABP5 TOB1 BTK JADE3 SRPRB CRYM FNIP2 LDB2 SLC18A2 GDF10 GRB10 PLAC1 ZNF100 TBC1D31 TOP2B INHBB CPNE2 CTSD TMEM121B HDC CPPED1 SLC5A5 ROBO4 RASSF6 MAPRE3 CFD CCL3 PTPRM PPP1R27 CTSZ SFRP5 CCDC85B PLGRKT P2RY2 CD164 ABRACL GUCY1A1 IRAG1 MSTO1 TBC1D2 PHTF1 KCNJ12 ATP6V0C NSUN7 SETBP1 TBC1D9 MCTS1 STT3A DUSP4 MTFR1 MILR1 MROH7 ASPHD2 MPZL2 THEMIS2 SASH1 HMOX1 PLCL1 CIMAP3 B4GALNT4 ABRAXAS1 ARID5A SLC16A11 RILPL2 HACD1 PLEKHG1 AGAP3 CKB ANXA2 MYORG SMIM24 ATAD2 COL9A2 CARD16 B3GNT7 TNFRSF4 PRSS21 LRRC25 CR1 ICAM1 PRKX ACOT11 ULK2 WASF1 NPTXR HSH2D CCNG1 CISD2 MRPL37 SLFN5 ZAP70 ARPIN DNAJB5 H2AZ1 CCNY ANKRD13D DDX10 TRIM74 PPP1R9A ATP5MJ MED12L FOXN2 CES4A CTSB NPAS3 KIF11 UNC13C LRRK1 NFE2 HLA-DQA1 CSF1R FAM89A DHRS9 MOB1B GTF3C3 GATA2 ZDHHC18 ITGA9 MTBP EPB41L1 ECE1 OSBPL3 THNSL2 FLVCR2 HLTF MARS2 SLC2A1 SLC17A5 NUTM2D FOXM1 VANGL1 NASP EPHB4 C19orf38 SPNS2 TMEM273 PACC1 S100A8 THBS1 C12orf76 SOCS2 ALOX5 DOC2B ELMO1 RAP1B PANX2 NXNL2 SERPINB1 CD22 NCF1 TNFAIP2 CNTNAP4 MS4A7 TREX1 SLC4A3 ABLIM1 TMEM107 MCM2 AFAP1L2 PLP2 SPATC1L PCCB CLSPN SEMA7A ZNF804A CNTNAP2 CHSY1 MAP1S KCNQ5 LY86 P2RX5 MTARC2 MAP3K6 CHAF1A COX5A LSP1 IFITM3 PRDM16 NOL8 IL13RA1 CASP6 CIDEB CDC45 ETV3 TGM2 CCN3 CFAP92 FDPS GIMAP7 PCSK5 KYAT3 CYTIP CD33 SRGAP1 PRKCD PCLO RTKN UBXN2A ARHGAP29 SYT15 CORO2A NINJ1 CD200R1 MYO1C SPNS1 FASTKD1 C1QBP RASAL2 CEACAM4 GABBR1 GDPD1 AMZ2 KIAA1217 GPR171 TNFRSF10C UPP1 RUVBL1 TCF3 PKIG STAM ABCC4 IMPA1 IGSF9B RCC1 TNFRSF25 A1BG DUSP3 PEAR1 PLXNB1 LTBP4 GRAMD1C HYAL3 SIVA1 H3C14 CFP CLEC14A C3orf80 IGFBP4 MCC HS3ST1 SHANK3 SPEG HAUS6 SCPEP1 SCML1 S100A6 LTBP1 PREX2 KNL1 ZNF532 CLU LITAF TMEM8B GALE SUCLG2 KCNQ1 SAAL1 SCAP GLE1 NPDC1 NHSL1 VWA7 ZSWIM5 KCTD7 MAP3K3 MPP1 YPEL5 CDCA2 APBA2 GALNT1 ARHGEF3 LRRC75A CYB561 GNG11 PXDC1 PCLAF FXYD6 ZNF554 GADD45G PCBP3 SOX8 MFSD2B TOE1 GLI2 CCDC68 PARP3 PPCDC EPS15L1 CCT5 LGALS3 PER1 PNP ZGRF1 CDH4 RAP2B RAI14 SULF1 ORAI2 SLC7A7 RRM1 WT1 GCH1 NUAK2 ATP6V0A2 CENPM HK3 ARHGAP27 PDLIM1 TNFAIP8 SPATS2 ARAP3 AMHR2 F3 NT5DC2 ELOVL5 CISH DENND1B CRK CIITA OAF LAX1 JDP2 RAB11FIP5 WDFY3 F2RL3 AHRR SDK2 EMB SRRM3 FOXO1 GAL3ST4 EBF4 FLNB SYNGR1 NAA38 NOL11 FOXC2 AP5B1 HPGDS ITGA6 THBD SNAPC3 CHRAC1 LTB IFITM10 GPRASP2 ROR2 RNF213 PID1 MGAT3 ZFP36 CLEC7A SLC16A7 EFEMP1 FAM204A NAA16 CREB3L4 PIK3IP1 ARPC5L IFI44L CRIM1 GP1BA TIMP3 FGFR1 ITGAX JPT1 WDHD1 LILRB1 LY75 FRY CAMTA2 ARL4A SNRK NT5M PGS1 RABGGTB MFAP3L RASSF4 ARHGAP24 TAF1D ANO9 ST8SIA1 GNA12 KIF20A SLC35A2 ACE PRKCB PDE3A TBC1D3C CUEDC1 ARFGEF3 C1orf122 REC8 TPX2 PLD4 SGF29 CPT1C RDH10 EVI2B MRPL3 CYP1B1 FURIN NR1H2 IL21R SGPP1 WEE1 CRACR2A SYNE3 RECQL4 STK39 AMOTL2 JAM3 SLC10A3 OSM CLMN PLB1 SERPING1 IQGAP2 MCF2L FCGR2C IL6R MAST3 ITGA3 PSAP TICAM1 PPFIBP2 SUV39H2 TRAF3IP2 KCNC4 KRT18 TRPC6 CCS GDF7 EMP2 HELZ2 ZNF738 CDKN2C ZNF467 KIAA0513 CELSR1 STIL CTSS YARS1 LRRC8B SLC25A23 FN1 TIMELESS PLEC CD52 ZNF185 SPTA1 SLC27A2 HRH2 NEURL1B NAV1 DLGAP2 PITPNM1 PADI2 ADGRG1 CENPU EHD4 HPCAL4 NKAPD1 ANAPC4 SLC10A5 NNT MEX3A PLEKHG5 CNRIP1 KLHL13 ISYNA1 FAXDC2 FCGRT NHSL2 GRIK5 HABP4 CXADR CLDN14 FGD2 ZNF318 RUNX3 LRWD1 SNX5 CLUH NRBP2 ZBTB41 MRPL35 PFN2 NACC2 PGAP1 CIMAP1C CPT1A TMEM163 ENTPD7 NCF2 MYB VENTX PDXK TMEM229B DKC1 HBD NMT2 SCGB3A1 BCAM PLAUR TNIK KLF10 ABCA1 E2F1 RHPN1 CYRIA DDAH1 SESN3 IGLL1 GABARAPL1 HOXB3 ZNF423 MAP3K8 SIPA1L2 MMP25 FAM13B PRKD2 PGAP4 KIF1C NAMPT KIFAP3 CTXN1 INO80C CDA PTPRD CYBA MTCH1 ZNF625 CRYBG1 CDC25B SH2B3 F2R EGLN3 DBNDD1 ASPM H4C9 PLSCR1 SMC2 LPAR5 KCNMB4 ARHGAP31 NYNRIN GIMAP1 CXCL16 PHKB CPA3 DRC11 GRINA CCNJL THY1 PBXIP1 TCP1 TFEB AVP RTN4RL1 CYP27A1 SNRPD1 ZFP36L2 QSOX2 SDC2 HLA-DOA ABI3BP PPP1CB HOPX BGN RIN1 DNM1L UBE2C SNX14 FCMR CEBPB TNFSF12 B3GNT3 HAUS3 RELT QPRT MN1 TMEM254 TIMM13 ADGRB3 CFH USP6 SRSF12 ATP2C1 SPN RHBDF1 MMP28 FHL2 SMARCD3 CST3 WDR76 PLCH2 TIPRL RAB6B STX1A FADS1 NOP58 EIF2AK1 PRKG1 EML1 SEPTIN9 LGR6 DYRK3 MRPL30 KCTD3 BCL11B OSBP2 IFT70A HYCC1 SNED1 LGR5 LYAR PRIM1 NLRP1 TMEM132A SPTB NDUFAB1 STX3 MBOAT2 ITGAM PTGIR LAT2 MYL4 VSIR EHBP1L1 DTX1 HDHD2 CD300LB ITGA4 MFAP4 DUSP10 MINPP1 EDARADD GNA13 RNF144B CA2 HAUS1 TEX2 MLLT11 SLC44A1 CIART NCKAP1 LRP3 FBLN5 KIAA1586 SEL1L3 PPP1R9B ASGR2 PRSS2 POLA2 CD93 F11R MALT1 TRH APP RIPOR3 TCIRG1 RUFY4 CEP170B AGO1 ALOX12 SLA2 MYO1E HES1 CEBPD GPRIN3 FKBP1A MCAT LONRF3 NFAM1 PPP1R13B LSR SYNJ2 POLR2G FGL2 SEZ6L APOBEC3A KIF16B SLCO2A1 PLXDC2 H3C8 RGS9 CD79B MAP3K20 CAMSAP2 SPAG1 EREG CRYBG3 PARP8 PCYT1B BMF DENND2D GMPS ACOX2 ZNF385D MSRB3 DLL4 TYROBP PRR11 SBNO2 CHAF1B LMTK2 B4GALT2 TREML2 CC2D2A MRPS2 CD53 MACIR PELI1 CASP10 DTL SURF6 BOP1 COL24A1 DUSP6 ZNF469 ERCC8 BEX1 CCL3L1 TLR4 NOTCH4 GASK1B TJP1 SCN4A SIRPB2 FAM174B JUNB PEAK1 GPA33 TRIM8 SIRPA TSPYL5 MMRN1 CCDC149 RFC2 N4BP2 DEDD2 INTS6L EPSTI1 NLK DNAJC9 PTPN14 SEMA3F PLEKHO2 TLR6 SLC26A11 CD248 BAMBI GPR183 DNA2 BEGAIN RHOBTB2 GPC2 DDN IL10RA CDK4 MET NET1 SCT PFAS ALS2CL H6PD HENMT1 CCN2 CHML MAFB LYZ LRRC4C COL9A3 DMD LAG3 LMTK1 POLQ QRSL1 CTNNBL1 SPTBN2 ARID3B MIDN IFI27L2 TNFRSF10D ARHGEF5 LPCAT3 UBXN11 CREM DMKN PLVAP ANK3 IRF7 SH2D3C SLC16A6 NPR2 ABCC5 MKI67 CENPF DUSP22 SLC4A7 SECTM1 ENPP2 ICOSLG STIM2 ESF1 MYOF IRAK2 PAG1 PHACTR4 OTUD1 HLA-DRA FECH FXN GMCL1 CRPPA SIRPB1 RNF24 PTK6 IQGAP3 CDH24 TLCD2 EMCN CAVIN2 GIMAP4 LDLR POU2F2 COL5A1 NAALAD2 KCNAB2 CYTH3 PRKAR2B EOLA1 ZDHHC23 PRDM1 GPR132 TTLL7 KNTC1 UNC5B GSN ZNF672 ANKRD42 MTHFD1 NR3C2 CAT LUC7L3 PLEKHA8 ECHDC2 KLF1 CD1D PNMA8A STUM MARCKSL1 ST3GAL5 NOG RAB3B CD244 EID3 SLC10A7 ZCCHC18 TTC34 CASP3 LRRK2 CD68 MTIF2 ATAD5 MOB3C CYBRD1 NHERF2 MBTD1 LYSMD2 BMP2K CYBB SELENOK DGKE EPHX2 GABRA3 IQSEC2 ARRDC2 RAB27B PTGER3 LDLRAP1 PSTPIP1 QTMAN C21orf58 VCL PRR5 CCND1 TMEM71 GP1BB AP1B1 PFKFB3 TTK ANGPT1 SEZ6L2 ERMAP RNF166 NECTIN1 UHRF1 SYT5 MTURN FAM171A1 RTL5 HAPLN3 CBX7 POGLUT2 SLC35B4 GJC2 SORBS3 MPO CRYL1 H2BC26 NKAIN2 ORC1 TGFBR3 FAM20C RAD17 MRPL46 CLCN4 HADH LYPLA1 TRAK2 STX11 MCM6 PURA RHBDF2 PTRHD1 MYL9 CENPV IQSEC1 HELLS PECAM1 LSM7 C1QTNF1 IL1RN HDAC9 SRGN CRIP2 C3orf70 TBC1D30 TIMP2 ZNF850 DAB2IP TNFSF8 SMAD9 ZEB2 RHOD ID3 IGF2R RBM47 CRTAP KRT8 POLR2B ZNF704 SLAIN1 MAN2A2 PIM3 SNRPE NREP MAFF STMP1 PROCR SERTAD1 FZD8 NTNG2 EXOSC8 ARHGEF35 FOXL1 KNDC1 SMC4 KIAA0930 TUBA4A CA8 BCL2L11 COQ8A ACTL6A MCM7 ANXA5 UNG ITPRID2 FAM131B TTC7A SLC12A6 MRC1 OASL FADS2 ARAP2 TUBB4B WRN MED26 GNL3 MTMR11 PIK3R3 ARL4C RYR3 HCK OR2C3 TCN2 PGM2L1 PUS7 MRTO4 TTF1 FARP1 PLPPR2 NR4A2 FOXJ2 ARHGAP42 SLC25A20 XIRP2 BTBD19 FSTL1 MCM10 GPAT3 MAP2K1 ABI3 CSRNP1 SSTR1 UNC13B CDKN1C STN1 CD74 NR3C1 SIGLEC14 EXOC6 ARID5B TNFRSF12A SLC5A10 SHB BAG3 BANK1 PRKAA1 PDGFRB OAS2 TPM1 CORO1A ZNF724 DOLPP1 GLG1 PPA1 KSR1 ADAP1 RASSF8 PRKACB NUCB2 NEIL1 TYMP PRDX2 PPM1L CPAP BIRC5 SNRNP40 FGFR3 ZNF737 AP4M1 HLA-DMA BEST1 DLC1 NOP56 CDC42EP3 PDE4A PDE1C CYSLTR1 CD300LF FOSL1 TTC28 SLC35F6 CHCHD10 EHD2 CSF3R OAS3 NCAPG CEACAM21 SYNGAP1 G0S2 TMC6 SEMA6B JAM2 GPC5 NEK11 UCHL3 DIRAS1 CUX2 GADD45A COL14A1 TYMS HLF KIAA1671 KCNJ2 ARMH1 TNFRSF1B GPAM CASP1 STMN1 CERS6 PDE8B XRCC2 ZNF165 MAN1C1 TCF7L2 ATAD2B TMOD1 CASP2 NUDT1 LCN10 PKMYT1 TRIB1 CCNB1IP1 ZC3H12A MED22 PLTP LAMA5 SLC5A3 LRG1 PAICS GPATCH11 NUSAP1 RASSF2 P2RY1 FOXB1 ERC2 RNF125 CATIP EXOC5 GUSB PLK1 CD86 DSCAML1 ME1 IDI1 STT3B FOSL2 RAB29 LYST ZNF641 GFI1 TIA1 ECHDC3 CDC25A GAS6 COL4A1 ZSCAN2 CLCF1 TNFRSF11A EPB41L3 ANKRD50 ZRANB3 DUT GPR141 BMERB1 SH3BGRL3 SLITRK4 TGFBI SYN1 FAM117A KCNH2 LIMK1 RARA NFATC4 VEGFA MDGA2 TIE1 SORBS2 PIEZO2 DYNLT5 P2RY13 CDH7 ASH2L BIN1 KCTD12 HOOK1 RPS6KA2 TMEM92 EIF2S1 TESC FXYD2 RXRA NR4A3 PRMT5 H3C7 WNT8A KCNMB1 GNPDA1 ELL
